Paper: PMC12127734
Gene lists read by software from the paper's tables and supplementary files (Rummagene). Names were converted to human gene symbols, whatever the organism studied; row order is not kept.

Column: Table1.docx-0-Design_ID
Genes (6): PTGS2, PTGER4, RPS9, EIF3K, PTGER2, TLR4
